Paper: PMC7173933 (part 4 of 4)
Gene lists read by software from the paper's tables and supplementary files (Rummagene). Names were converted to human gene symbols, whatever the organism studied; row order is not kept.

Column: ppat.1008408.s008.xls-stimulated_eQTLs-ProbeName
Genes (994): ABCC5, ABCG2, ABHD10, ABITRAM, ABO, ABTB1, ACAA2, ACACB, ACOT1, ACOT4, ACSL5, ACSM1, ACTA2, ACTR2, ACY3, ADARB2, ADAT1, ADCY7, ADH5, ADORA2B, ADRB1, AFAP1, AFG2B, AGA, AGAP4, AGAP6, AHI1, AIF1L, AK5, AKAP3, AKAP7, AKIP1, AKIRIN1, AKTIP, ALDH8A1, ALDH9A1, ALG10, ALG1L2, ALOX12, ALS2, AMT, AMZ1, ANAPC13, ANKDD1A, ANKDD1B, ANKK1, ANKLE2, ANKRD36B, ANKRD55, ANPEP, ANXA1, ANXA6, AP1S3, AP3B1, AP3B2, AP3S2, APBA3, APOBEC3B, APPL1, AQP11, AQR, ARHGAP11A, ARHGAP17, ARHGAP33, ARHGAP39, ARHGEF19, ARHGEF35, ARHGEF7, ARL14EP, ARL16, ARSA, AS3MT, ASPDH, ASPHD2, ATG10, ATP13A4, ATP1B2, ATP23, ATP6V1F, ATP9A, ATP9B, ATXN7L2, B3GALNT1, B3GALNT2, B4GALNT3, B4GALT4, BAMBI, BCAS1, BCL2L11, BCL2L14, BECN1, BEGAIN, BET1L, BFSP1, BKGD, BLTP3A, BNC2, BOK, BORCS7, BTN3A2, BTNL3, BTNL9, C11orf21, C14orf132, C19orf44, C19orf53, C1QA, C1QC, C1QL3, C1QTNF4, C1QTNF6, C1orf105, C1orf115, C1orf174, C20orf203, C20orf204, C20orf96, C4orf33, C4orf50, C5, C9orf152, C9orf43, CA8, CALML6, CAPN15, CAPS2, CARMIL1, CASKIN2, CASP9, CAT, CATSPERB, CBLN3, CBR3, CCDC116, CCDC122, CCDC134, CCDC146, CCDC15, CCDC152, CCDC32, CCDC74A, CCDC82, CCDC9, CCN2, CCNB1IP1, CCR6, CCS, CCSAP, CCZ1B, CD164L2, CDC25B, CDC26, CDC42, CDC42EP1, CDC7, CDK5R1, CDO1, CDRT15, CEACAM21, CENPK, CENPM, CENPN, CENPP, CENPQ, CENPU, CEP85, CERS3, CES1, CFAP44, CFAP95, CFAP99, CFL2, CHAF1A, CHGB, CHI3L1, CHMP1B, CHMP3, CHN1, CHODL, CHPT1, CHRNA10, CHST13, CHURC1, CIAO3, CIPC, CIRSR, CLCN1, CLEC18A, CLEC4F, CLHC1, CMTM8, CNOT6, CNOT9, COA6, COG5, COL18A1, COL26A1, COL5A3, COLEC11, COLGALT2, COPG2, COQ5, COQ6, COQ7, COXFA4L2, CPA5, CPEB2, CPLANE2, CPNE1, CPSF1, CREM, CRHR2, CRISPLD2, CRPPA, CRYGN, CRYZ, CSNK2A2, CTDP1, CTH, CTSC, CTSK, CTSW, CTXND1, CUL2, CWF19L2, CYP27B1, CYP2C8, CYTL1, CYYR1, DAGLB, DCAKD, DCLK2, DCT, DCTN5, DDO, DDT, DDX11, DEAF1, DELE1, DEPTOR, DHFR, DHTKD1, DHX32, DIMT1, DIPK1B, DISC1, DISP2, DKK3, DLG5, DNAAF1, DNAAF11, DNAH6, DNAI2, DNAJC15, DNASE2, DNTTIP1, DOCK8, DPYSL4, DRC8, DRICH1, DSP, DTX2, DZIP3, ECHDC3, ECI2, EDARADD, EDN3, EEF1A2, EEF1AKMT3, EFCAB5, EFHB, EIF2B2, EMC10, EMC3, ENC1, ENTR1, EPB41L2, EPCIP, EPS8L1, EPS8L2, ERAP2, ERFE, ERMP1, ERN1, ERRFI1, ESR2, ESYT2, ETV5, ETV7, EVPL, EXOSC6, F5, FAAH, FAAP24, FAHD1, FAM167A, FAM174B, FAM194C, FAM20A, FAM20B, FAM216A, FAM234A, FAM234B, FAM3B, FAM53A, FANCA, FANK1, FARP1, FASTKD1, FBLL1, FBLN5, FBN2, FBXL2, FBXO27, FCRL3, FCRL5, FDFT1, FES, FEZ2, FGFR1, FHIP1B, FHL3, FIBP, FIGNL1, FKBP9, FLT4, FN3KRP, FOXO3B, FOXRED1, FOXRED2, FRMD4A, FTCDNL1, FZD3, FZD6, GAA, GALK2, GALNS, GAS1, GATM, GBP3, GCDH, GCFC2, GCM1, GDF7, GGT1, GIMAP5, GIMAP6, GIMAP8, GIT1, GJB5, GJB6, GLIPR1L2, GLIS3, GLYATL2, GNA11, GNA15, GNE, GNG8, GOLGA1, GON7, GPM6A, GPR142, GPR25, GPR27, GPR68, GPR84, GPRC5D, GPX2, GRAMD1C, GRHPR, GRIK4, GRK4, GRK7, GSDMA, GSTM3, GSTM4, GTF2H2, GTF2H2C, GYPE, H3-3A, H3-5, HAAO, HAUS8, HAX1, HBG2, HDGFL3, HDHD3, HEATR1, HEATR3, HELB, HIBADH, HIKESHI, HINFP, HIP1, HLA-B, HLA-DOB, HLA-DQA2, HLA-DQB1, HLA-DRB1, HMBS, HORMAD1, HOXB2, HOXB3, HOXB4, HOXC4, HS3ST3A1, HSD17B12, IFI27L1, IFITM3, IGFBP2, IGHMBP2, IGSF10, IGSF22, IMMP2L, IMPA2, INAFM1, INKA1, INPP1, IQCN, IQSEC3, IRAK1BP1, IRF6, ISCA2, ITGAD, ITGAV, ITGB3BP, ITIH2, ITPA, IVD, JAKMIP1, JAML, JPT2, JUN, KANK1, KCNJ10, KCNK13, KCNK17, KCNMA1, KCNQ5, KCTD2, KHK, KIF16B, KIF26A, KIFBP, KIR2DS4, KLRC1, KLRC2, KLRC3, KLRG1, KNSTRN, KRT1, KRT5, KRT72, KRT73, LAMC1, LAP3, LAPTM4B, LBX2, LCLAT1, LDAH, LDLRAP1, LGALS2, LGALS9, LGSN, LIAT1, LIPC, LIPM, LMBR1, LNPEP, LOC122539214, LONRF2, LOXHD1, LPAR3, LRFN4, LRGUK, LRIG2, LRRC23, LRRC37A, LRRC46, LRRC4B, LRRC61, LRRC63, LRRIQ3, LSS, LTN1, LY86, LYNX1, LYPD5, LYPD6B, LYRM4, LZTS1, MAFF, MAGI2, MAL, MAN2B2, MAN2C1, MAP2K4, MAP6D1, MARCHF2, MARCHF3, MAX, MCM8, MDGA1, ME3, MED28, MEI1, MEST, METTL13, METTL21A, METTL27, MFGE8, MFSD6, MGP, MGST3, MICAL1, MIOX, MKRN1, MMP24OS, MORN3, MPP2, MPPE1, MRPS18C, MRPS7, MS4A14, MSH2, MSH3, MTERF1, MTFR1, MTHFR, MTNAP1, MUC20, MUC4, MYBL2, MYBPH, MYCBPAP, MYH11, MYH15, MYO16, MYO3B, MYO5B, MYRF, MYT1L, MZT2A, NAA35, NAA60, NAAA, NBPF3, NCAPG2, NDUFA10, NDUFA9, NDUFS8, NEIL2, NEK11, NEK3, NELFCD, NEMP2, NFE2L3, NINL, NIPA1, NIPAL4, NIPSNAP1, NKX6-3, NLRP2, NLRP4, NME6, NMRK1, NOP10, NOS2, NPIPA1, NPIPA5, NPIPB2, NR2F6, NRN1, NRP1, NSA2, NSG1, NSUN2, NT5C3B, NT5DC2, NT5DC3, NTPCR, NUDCD3, NUDT12, NUDT19, NUDT2, NUDT6, NUP85, NUTM2A, NUTM2B, NUTM2D, OCIAD1, OCLN, OGFOD3, OLFM4, OLFML2A, OPN3, OR10G2, ORC5, ORMDL3, OSCAR, OSER1, OTOF, P4HA2, PALD1, PAM16, PARP8, PAX8, PDSS1, PDZD7, PEAK3, PELI1, PEX11A, PEX11G, PEX6, PEX7, PF4V1, PGAP6, PGBD5, PGF, PGM1, PGM5, PI16, PIGP, PILRB, PITPNA, PITRM1, PKD1L1, PKDREJ, PKP2, PKP3, PLA2G4B, PLA2G4C, PLA2G6, PLEC, PLEKHG2, PLEKHH1, PLPP3, PM20D1, PNMA8A, PNPLA7, PNRC2, POFUT3, POGLUT3, POMZP3, POPDC2, PPDPF, PPIE, PPIL3, PPP1CB, PPP1R16A, PPP1R3G, PPP1R9A, PPP5C, PPP6R3, PRCC, PRKAR1B, PRKD1, PRMT6, PROSER2, PROZ, PRPF6, PRR4, PRSS1, PRSS16, PRSS22, PRUNE2, PRXL2A, PSMB1, PSMB11, PSPH, PTCH1, PTDSS2, PTGR3, PTK7, PUS10, PVALB, PXDN, PYGB, QDPR, RAB23, RAB6B, RAD51C, RAPGEF3, RARRES2, RASA4B, RBL2, RBM43, RBM6, RBMS2, RBP5, RCBTB1, RCCD1, RCVRN, RDH13, REELD1, REEP1, RFT1, RGPD8, RGS5, RHD, RHNO1, RHOD, RIC3, RIGI, RING1, RMI2, RMND1, RNF112, RNF17, RNF224, RNPEP, RPH3AL, RPRM, RPS26, RPS28, RRP8, RSPH10B, RSPO4, RUMY2, RWDD2B, RWDD4, RYR2, S100A13, SAMD10, SARS2, SAYSD1, SCCPDH, SCD5, SCGB3A1, SCGB3A2, SCN8A, SCRN2, SDK2, SEC16A, SEL1L3, SELENBP1, SEPHS2, SEPTIN2, SERAC1, SERF1A, SERF1B, SERINC2, SERPINB6, SERPINC1, SERPINE2, SERPINF2, SETD9, SFXN2, SFXN4, SGSM1, SH3YL1, SHISA4, SHMT1, SIDT2, SIGLEC11, SIGLEC12, SIRAL2, SIRPB1, SKAP1, SLC12A7, SLC13A4, SLC15A2, SLC17A3, SLC18A1, SLC22A16, SLC22A31, SLC22A5, SLC25A13, SLC25A29, SLC25A41, SLC2A14, SLC35E2B, SLC35F3, SLC41A3, SLC44A3, SLC44A5, SLC47A1, SLC5A11, SLC60A1, SLC60A2, SLC68A1, SLC9A3, SLFN5, SLITRK5, SMDT1, SMG9, SMIM19, SMN1, SMTNL1, SNAP29, SNRNP27, SNX16, SNX25, SNX32, SPACA3, SPATA24, SPATA6L, SPDYE2B, SPG7, SPIB, SPMIP8, SPRYD4, SPTBN5, SPTLC2, SQOR, SRD5A3, SRGAP2C, ST6GALNAC6, ST7L, STAP2, STBD1, STEAP4, STK36, STON1, STPG3, STX8, SUCLG1, SUCO, SUMF1, SUMF2, SUOX, SUPT3H, SUPV3L1, SURF1, SVIL, SYCE1L, SYCP2L, SYDE2, SYNE3, SYNGR1, SYNM, TACSTD2, TAF1C, TAGLN, TAMM41, TANGO2, TAP2, TAPBPL, TBC1D8, TBKBP1, TBXT, TCAF1, TCF19, TCTN2, TDRD9, TECTA, TEF, TENM4, TEX29, TFDP1, TFIP11, TFPT, TG, TGFB1I1, TGM1, THAP3, THBS2, THNSL2, TIFAB, TIMM10B, TK2, TM2D1, TMBIM4, TMC4, TMCC2, TMEM120A, TMEM140, TMEM176A, TMEM176B, TMEM184A, TMEM218, TMEM237, TMEM273, TMEM70, TMEM80, TMEM9, TMEM98, TMPO, TMPRSS3, TMTC1, TMTC4, TNFRSF10A, TNNT1, TNRC6B, TOMM40L, TONSL, TOP3B, TPGS2, TPK1, TPM2, TPSB2, TPSD1, TRAPPC4, TREML4, TRIM32, TRIM37, TRIM4, TRIM46, TRIM47, TRIM58, TRIM65, TRIM66, TRIM73, TRIOBP, TRIP4, TRNT1, TRPC3, TSGA10, TSHR, TSKS, TSPAN15, TSPAN32, TTC12, TTC24, TTC28, TTC34, TTC39B, TTC5, TUBB2B, TUSC1, TVP23B, TYW1, TYW2, UBOX5, UBQLNL, UBXN2A, ULK4, UPK3B, USP36, USP40, USP6, VASH1, VMA22, VNN1, VPS53, VSTM1, WASHC2A, WDR25, WFDC3, WFIKKN1, WIPI1, WWC1, XKR9, XPNPEP1, XRCC2, XRCC3, XRRA1, XYLB, YBEY, YBX2, YEATS4, YIPF5, YJEFN3, YWHAH, ZFAND2A, ZFP28, ZFP30, ZFP57, ZG16B, ZNF100, ZNF132, ZNF175, ZNF195, ZNF200, ZNF205, ZNF208, ZNF215, ZNF223, ZNF257, ZNF266, ZNF302, ZNF320, ZNF391, ZNF415, ZNF429, ZNF470, ZNF502, ZNF561, ZNF575, ZNF584, ZNF600, ZNF626, ZNF655, ZNF664, ZNF677, ZNF696, ZNF718, ZNF772, ZNF79, ZNF852, ZNF879, ZNG1A, ZP3, ZSWIM5

Column: ppat.1008408.s008.xls-response_qtls_gwas_annotated-ProbeName
Genes (22): AP3B2, BACC1, BTNL3, CCDC146, CCDC9, CFAP95, CTSC, FAM3B, FMN1, INAFM1, KCNK13, KCNK17, LGALS2, LY86, MASTL, MYOM2, NFXL1, NIPAL1, RPS26, SEPHS2, SLC35F3, SYNGR1
